Paper: PMC11193738 (part 2 of 3)
Gene lists read by software from the paper's tables and supplementary files (Rummagene). Names were converted to human gene symbols, whatever the organism studied; row order is not kept.

Column: 41467_2024_48647_MOESM4_ESM.xlsx-HepG2-Unnamed_6
Genes (1278): AADAT, ABAT, ABCA1, ABCA5, ABCA8, ABCA9, ABCB10, ABCB4, ABCC4, ABCD3, ABCG2, ABHD14B, ABRACL, ACO1, ACOT12, ACSM2B, ACTB, ACTN4, ACTR3, ACVR2A, ACY1, ADAP1, ADCY9, ADD3, ADGRA1, ADH6, ADORA2B, ADRA2C, AFMID, AGMAT, AGPAT2, AGPS, AGRN, AGT, AGXT, AHCTF1, AHCY, AHDC1, AHI1, AHNAK, AHSG, AIFM2, AK3, AKAP19, AKAP6, AKNAD1, AKR1C3, AKR1D1, ALDH1A1, ALDH3A2, ALOX12B, AMDHD2, AMN, ANKDD1A, ANKRD13D, ANKRD26, ANO5, ANPEP, ANXA9, AP1AR, AP1G1, AP3D1, AP4S1, APOA1, APOB, APOBEC3A, APOC3, APP, AQP11, ARAP2, ARHGAP18, ARHGAP21, ARHGAP25, ARHGAP26, ARHGAP32, ARHGAP5, ARHGEF10L, ARHGEF16, ARHGEF17, ARHGEF33, ARID3A, ARID5A, ARL14EP, ARSB, ART5, ASAH2, ASAH2B, ASAP2, ASB7, ASGR1, ASPDH, ASPSCR1, ASS1, ATL2, ATM, ATP1B1, ATP5F1D, ATP6V0A1, ATP7B, ATRN, ATXN1, ATXN7, ATXN7L3, AXIN2, AXL, B3GNT2, BAG4, BAHCC1, BAIAP2L2, BANF2, BANK1, BAZ1A, BAZ2B, BCAM, BCAR1, BCHE, BCKDHB, BCL11B, BCL2L1, BCL2L11, BCL3, BCL7C, BEND7, BHLHE40, BIN1, BLTP3B, BMPR2, BOK, BPHL, BRD2, BRI3, BTBD16, BTBD3, C12orf43, C18orf21, C1GALT1, C1QTNF8, C1orf115, C6orf132, C8orf58, C9orf85, CA13, CACNB4, CALCOCO2, CALCRL, CALD1, CALM3, CAMK2N1, CAMKK1, CAMKV, CAMSAP3, CANX, CAP2, CAPN12, CARD10, CARHSP1, CASP12, CATSPER3, CBX4, CCDC50, CCDC57, CCDC68, CCDC85C, CCDC88A, CCDC92, CCL16, CCL20, CCN2, CCNYL1, CCT8L2, CD2AP, CD83, CDC14B, CDC42BPA, CDC42EP2, CDC42EP4, CDCA4, CDH11, CDH8, CDHR3, CDIP1, CDK10, CDK5RAP2, CDKAL1, CDKN2AIP, CDR2, CDS2, CELSR1, CENPS-CORT, CEP112, CEP162, CEP170B, CEP43, CEP85L, CERS4, CERS6, CFAP61, CFAP74, CFB, CFL2, CHD1, CHD2, CHD6, CHD9, CHKA, CHMP3, CHN2, CHP1, CHRAC1, CHST13, CIDEB, CKAP5, CLCN2, CLEC14A, CLIC1, CLIC5, CLIP1, CLUH, CMIP, CMKLR1, CMPK1, CMTR2, CNEP1R1, CNNM2, CNNM3, CNOT9, CNTNAP3, CNTNAP4, COA4, COBL, COBLL1, COL10A1, COMMD1, COMT, COQ8B, CORO2A, COX19, CPNE7, CPPED1, CPS1, CPT1A, CRACD, CRADD, CRAT, CREB3L3, CREBRF, CRLF1, CRLS1, CRYBG2, CRYGA, CSF3R, CSGALNACT2, CSRNP1, CSRNP3, CTCF, CTDSP1, CTDSP2, CTIF, CTNNA2, CWH43, CXCL17, CXXC5, CYB5A, CYB5B, CYB5R3, CYCS, CYLD, CYP20A1, CYP26B1, CYP27A1, CYREN, CYRIA, DAG1, DCAF11, DCBLD2, DCLRE1C, DCTD, DCUN1D4, DDX18, DDX3X, DDX50, DDX54, DEAF1, DEFB110, DEFB115, DEFB127, DEGS2, DENND2A, DENND5A, DENND5B, DHRS3, DHX34, DIS3L, DIXDC1, DLG5, DLGAP4, DNAH17, DNAH7, DNAJA2, DNAJC22, DNASE1L3, DNMT3A, DNTTIP1, DOCK10, DOCK7, DOK4, DOK5, DONSON, DPP4, DPYSL5, DRC11, DRC7, DRG2, DTD2, DTNB, DUSP14, DUSP16, DUSP22, DVL3, DYNLL2, DYNLRB2, DZIP1, EAPP, EBF4, ECH1, ECI1, EEA1, EEF1A1, EEIG1, EFCAB13, EFCAB8, EFNA1, EFNA2, EGLN3, EHBP1, EIF3A, EIF4E, EIF6, ELAPOR2, ELK3, ELK4, ELMO2, ELP2, EMB, EMX1, ENC1, ENO3, ENPP1, ENPP7, ENTPD2, ENTPD8, EPB41L2, EPC1, EPDR1, EPHA4, EPHB1, EPHX2, EPS15, EPS8L2, EPS8L3, ERBB2, ERF, ERGIC1, ERP44, ESF1, ESPN, ETFA, ETNK1, ETV4, ETV5, EVL, EXOC4, EXOC6B, EYA4, F10, FA2H, FAM168B, FAM177A1, FAM20C, FAM228B, FAM50B, FANCL, FAP, FARP1, FBLN1, FBN1, FBXL12, FBXL20, FBXO11, FBXO21, FBXO31, FBXO33, FBXO5, FBXO6, FCGRT, FCHO2, FCHSD2, FEM1B, FEM1C, FERMT1, FERMT2, FGFR3, FGFR4, FIGN, FKBP7, FLRT3, FNDC3A, FNIP1, FOXA1, FOXI3, FOXO1, FOXQ1, FOXRED2, FRZB, FSCB, FSIP2, FTH1, FZD5, G2E3, GAB1, GADD45G, GAK, GAL3ST2, GALNT2, GAMT, GANAB, GATA6, GATM, GBA2, GCHFR, GCLC, GDI2, GEMIN2, GET1, GIGYF2, GIPC2, GIT1, GKN1, GLI3, GLRX, GLYAT, GLYATL3, GNAT1, GNAZ, GNB5, GNG4, GNL1, GOLGA1, GOLGA4, GORASP2, GPCPD1, GPER1, GPLD1, GPR149, GPR157, GPR171, GPR88, GPRC5C, GPS1, GPT, GRAMD4, GRB2, GRK3, GRTP1, GSDMD, GSDME, GSE1, GTF2A1L, GTF2IRD1, GTF3C2, GULP1, GXYLT1, GYG2, GZMB, HAAO, HACD2, HACL1, HADHA, HAPLN4, HAT1, HBS1L, HDAC8, HDDC2, HDGFL1, HEATR4, HEATR5A, HEATR5B, HECTD1, HECW2, HELZ, HEMK2, HES1, HEY2, HGSNAT, HINT1, HIRA, HIVEP1, HIVEP2, HMCES, HMGXB3, HMOX1, HNF1A, HNMT, HNRNPA3, HNRNPF, HNRNPLL, HOMER1, HOXC9, HP1BP3, HPCAL1, HSD17B11, HSF2, HSPD1, HYCC2, ICOS, IDO2, IER2, IFFO1, IFNGR1, IGDCC3, IGF1R, IGF2BP2, IGF2BP3, IGLL1, IL17RE, IL1A, IL7, IMMP2L, INAVA, INF2, INO80D, INSM2, INSR, INTS2, IPO5, IQANK1, IQCN, IRF2, IRF2BP2, IRF2BPL, ISG15, ISG20, ISOC1, ITGA2, ITGB2, ITPKA, IWS1, JAML, JPH3, JPT1, JUNB, KANK1, KANK4, KANSL1, KANSL1L, KATNAL1, KCNC3, KCNE4, KCNJ2, KCNS1, KDM2A, KDM3A, KDM6B, KHDRBS1, KIAA1586, KIAA2013, KIF21A, KIF3C, KIFC3, KLC4, KLF13, KLF6, KLHL14, KLHL29, KLHL5, KMT2C, KPNA2, KPNA7, KRT8, KRTAP4-7, KYAT1, LACTBL1, LAMA2, LAMB1, LAMP2, LAP3, LAPTM4A, LAPTM5, LCN12, LGSN, LHFPL2, LIME1, LIN7A, LMTK1, LOC102723475, LPIN3, LPP, LRBA, LRFN5, LRIG1, LRP1, LRP1B, LRP5, LRPPRC, LRRC40, LRRC58, LRRC75B, LRRC8D, LTBP3, LTBP4, LTV1, LYAR, LYPLA1, LYSMD3, LZTS3, MACROD2, MAGI1, MAK, MALSU1, MAMDC2, MAN1A1, MANEA, MAOB, MAP2K3, MAP3K11, MAP3K4, MAP4K4, MARK2, MAST3, MBD5, MCM9, MCRIP1, MCUR1, MDM2, MED18, MEMO1, MFN2, MFSD2B, MGAT1, MGST2, MIA2, MIDEAS, MIEF2, MIMS2, MINDY1, MIPOL1, MIX23, MKNK2, MLX, MLXIPL, MMD, MMP15, MMP17, MOGAT3, MON1A, MPP7, MPST, MRPL48, MRPS9, MRTFB, MSL2, MSR1, MSRB1, MT1G, MTA3, MTFR1L, MTHFS, MTMR14, MTUS1, MVP, MYL12B, MYLK, MYLK3, MYO1C, MYO3B, MYO5B, MYO7A, MYOF, NAB1, NACC2, NAPB, NBAS, NBEA, NBEAL1, NBR1, NCK1, NCK2, NCKAP1, NCOA1, NCOA3, NCOR2, NCR3LG1, NDST1, NDST4, NDUFAB1, NDUFAF7, NEB, NECAB3, NEDD1, NEDD4, NEDD9, NEK6, NELFB, NETO2, NEU4, NEURL2, NEUROD1, NFATC3, NFE2L2, NFIA, NFIX, NFKBIA, NGDN, NHERF1, NHSL1, NHSL3, NIBAN2, NID1, NINL, NIPAL4, NIPSNAP1, NIPSNAP2, NKX2-4, NKX3-1, NLK, NMBR, NOL10, NOL11, NOL4L, NOS1AP, NOVA1, NOXO1, NPAS3, NPC1, NQO1, NQO2, NR1D1, NR1I3, NR2F2, NR5A2, NRARP, NREP, NRIP1, NRXN1, NSF, NSUN7, NTMT1, NUBPL, NUCB1, NUDT16, NUDT18, NUDT2, NUMB, NUP210, NUP35, NUP42, NYAP2, ODAD4, OGFR, OPRM1, OR11H12, OR11H4, OR6C75, ORC2, OSBPL10, OTULIN, P2RY2, PABPC4, PACRG, PACRGL, PAK4, PAK5, PALM, PALS1, PAN3, PAOX, PARD6B, PAX4, PAX9, PCGF5, PCNT, PCYT2, PDCL3, PDE7B, PDE9A, PDGFB, PDIA6, PDLIM2, PDS5A, PDSS1, PDXK, PEF1, PEPD, PER2, PET117, PEX10, PEX26, PFDN4, PGK2, PGPEP1, PHF21A, PHF3, PHF7, PHF8, PHYHD1, PHYHIP, PIF1, PIGV, PIM1, PINK1, PIPOX, PKDCC, PKHD1, PKIG, PKP4, PLA2G10, PLCB1, PLCL1, PLEKHA3, PLEKHA7, PLEKHB2, PLEKHF2, PLEKHG1, PLEKHG6, PLEKHM3, PLXNB1, PLXNB2, PLXNC1, PLXND1, PMS1, PNKD, PNPLA2, POFUT3, POLH, POLR1D, POLR2A, POLR2H, POLR3B, POLR3H, POLRMT, POU2AF1, POU2F1, PPARA, PPIL2, PPL, PPM1B, PPP1R12A, PPP1R16A, PPP1R1C, PPP1R27, PPP2CB, PPP2R3C, PPP4R1, PPTC7, PRELID2, PRG2, PRH1, PRICKLE1, PRKD1, PRLR, PRMT2, PRORP, PROS1, PRUNE1, PSAT1, PSD3, PSMD1, PSMD14, PSME4, PTBP1, PTBP2, PTGIS, PTGR1, PTK7, PTMA, PTP4A1, PTPN18, PTPRF, PTPRK, PWWP2B, PXN, QNG1, RAB17, RAB32, RAB37, RAB38, RAB6A, RABGAP1L, RAD50, RAD54B, RAI1, RALGAPA1, RAP1GAP, RAP1GAP2, RARA, RASGRF1, RASSF6, RBFOX1, RBKS, RBL1, RBM20, RBMS1, RBP4, RDH14, REEP3, REG1B, REG3G, REV3L, RFTN2, RGS17, RGS19, RGS21, RGS3, RHBG, RHEX, RHOF, RIN3, RIPK1, RIPK4, RNF126, RNF149, RNF19B, RNF208, RNF212B, RNF24, RNF38, RNGTT, RO60, ROCK1, RPH3AL, RPP40, RPRD2, RREB1, RRM2, RSPH4A, RSPO3, RTKN, RTN4, RXRA, SACK1D, SACK1G, SAFB2, SALL1, SAMD4A, SAMHD1, SAP18, SBF2, SC5D, SCAF11, SCAND3, SCARB1, SCFD1, SCN3A, SCNN1D, SDC1, SEBOX, SEC13, SEC23A, SEC61A2, SECTM1, SEL1L2, SEMA6B, SEMG1, SENP1, SEPHS2, SERPINA10, SERPINA3, SERPINB1, SERPINF1, SERTAD2, SESN1, SETX, SF1, SFXN1, SFXN5, SGCE, SGK3, SH3BGRL2, SH3BP2, SH3BP4, SH3D19, SH3GL1, SH3GLB1, SH3PXD2A, SHARPIN, SHB, SHMT1, SIRPA, SIRPB1, SIRPB2, SIRPD, SIVA1, SKIL, SLC12A7, SLC13A3, SLC16A3, SLC19A1, SLC19A3, SLC1A7, SLC22A16, SLC22A23, SLC22A31, SLC22A7, SLC23A2, SLC24A3, SLC25A1, SLC25A42, SLC27A5, SLC2A4RG, SLC2A8, SLC30A1, SLC31A1, SLC35B3, SLC35D1, SLC35D2, SLC39A11, SLC40A1, SLC4A8, SLC5A6, SLC67A1, SLC8A1, SLC9D1, SLCO2B1, SLCO4C1, SMAD3, SMAD7, SMARCB1, SMG5, SMIM1, SMIM14, SMLR1, SMOC1, SMOX, SMPDL3A, SMURF1, SMYD4, SNRPB, SNTB1, SNTG1, SNX24, SNX5, SNX7, SNX9, SOS1, SOX12, SOX13, SP5, SPAG9, SPATA31A7, SPATS2L, SPHK1, SPINT4, SPPL2A, SPRY3, SPTSSA, SRCIN1, SRP54, SRSF4, SSPN, SSTR1, ST3GAL1, ST3GAL4, STAP2, STAT5B, STAT6, STAU1, STN1, STRN3, STX1B, STXBP5, STXBP6, SUCLA2, SULT2B1, SUN2, SWI5, SYN3, SYNGR2, SYNJ2, SYNPO, SYT1, TAC4, TACC2, TACC3, TACO1, TANGO6, TASP1, TATDN3, TAX1BP1, TBC1D10B, TBC1D16, TBC1D32, TBC1D8, TBX15, TBX3, TCAF1, TCF19, TCF7, TCF7L1, TCIRG1, TEAD1, TEAD3, TEAD4, TEDC1, TEF, TET3, TEX2, TF, TFAP4, TFDP1, TFDP2, TFR2, THADA, THOC2, THRAP3, THSD7B, TIGD3, TINAG, TIPARP, TLCD4-RWDD3, TM4SF20, TMBIM1, TMCO4, TMCO5A, TMEFF2, TMEM106B, TMEM114, TMEM120A, TMEM135, TMEM150A, TMEM17, TMEM177, TMEM218, TMEM232, TMEM245, TMEM41B, TMEM59L, TNFRSF10A, TNFRSF10B, TNS1, TNS3, TNXB, TOM1, TP53BP2, TP53I3, TPD52, TPM1, TPM4, TPRN, TPTE, TRA2A, TRAP1, TRAPPC10, TRIB1, TRIB3, TRIL, TRIM2, TRIM33, TRIM36, TRIM38, TRIM47, TRIO, TRIP12, TRNP1, TTBK1, TTC27, TTC38, TTC6, TTL, TTLL4, TTYH3, TUBB4B, TUT4, TXN2, TXNDC11, TXNDC5, TYMP, TYW2, UBAP1, UBE2D2, UBE2G1, UBE2V2, UCHL5, UCKL1, UGDH, UGGT1, UGGT2, UGT2A1, UNC93A, UNCX, UPK3A, UPP2, UQCC1, UQCRC2, UQCRHL, URGCP, USP10, USP18, USP25, USP31, USP32, USP37, USP42, USP49, USP7, UTRN, VAMP5, VAMP8, VANGL1, VARS2, VASP, VAV2, VCP, VCPKMT, VDAC1, VEGFA, VIL1, VMP1, VNN2, VOPP1, VPS13B, VPS28, VPS54, VRK2, VWC2L, VWCE, WDR33, WDR70, WDR81, WEE1, WNK2, WSCD1, XIRP2, XYLB, YEATS4, YJU2B, YY1, ZBTB42, ZBTB48, ZBTB7A, ZBTB7B, ZC3H3, ZC3H4, ZCCHC2, ZCCHC3, ZDHHC16, ZFAND2B, ZFP36L2, ZFTA, ZHX3, ZMIZ2, ZNF133, ZNF184, ZNF219, ZNF277, ZNF341, ZNF512, ZNF600, ZNF609, ZNF695, ZNF704, ZNF708, ZNF710, ZNF716, ZNF747, ZNF787, ZNF804A, ZNF808, ZNF821, ZNF827, ZNF83, ZNF839, ZNF862, ZNF92, ZP2, ZRANB3, ZSCAN21, ZUP1, ZZEF1

Column: 41467_2024_48647_MOESM5_ESM.xlsx-D20_EP-Unnamed_6
Genes (406): ABI3BP, ACSM3, ACTR3, ADAMTS20, ADGRB3, ADGRG7, AGA, AGBL4, AGR3, AGTPBP1, AGTR1, AHR, AKR1C3, AKR1C8, ALPK2, ANKDD1A, ANKRD46, ANKRD7, ANO3, ANP32A, ANXA10, ANXA13, AP2A2, APLF, ARB2A, ARL6IP6, ARPP21, ARRDC3, ASB15, ASPM, ATG2B, ATP1B1, ATP9A, ATRNL1, AVPR1A, BCHE, BCL7A, BEND3, BMP5, BMPR2, BRCA1, BRINP3, BTD, C10orf90, C18orf54, C1orf116, C1orf226, C2CD5, C6, C8orf34, CAAP1, CBLB, CCDC178, CCNH, CCSER2, CD2, CD200, CD2AP, CDCA7, CDH17, CDH6, CDH7, CDH8, CDH9, CDK14, CDKL1, CENPC, CEP85L, CHST10, CIBAR1, CLDN1, CNOT2, CNTLN, CNTN5, CNTNAP2, CNTNAP4, COBLL1, CPEB2, CPM, CPS1, CSMD1, CSMD3, CSNK1G3, CTDSPL, CTNNA2, CWC22, CWH43, CXXC4, CYRIA, CYSLTR2, CYYR1, DACH1, DCUN1D4, DEPDC1, DEPTOR, DKK2, DLG1, DLX5, DNAAF9, DNAH14, DNM3, DPY19L2, DUSP10, DUSP6, E2F7, EDIL3, EEF1A1, EFCAB3, EIF3E, EMCN, EPCAM, EPHA3, EPHA6, EPHA7, EPS8, ERBB4, EYS, FAM107B, FAM47E, FBN2, FBP2, FCGBP, FER, FERMT2, FGB, FGFR4, FHIT, FHL2, FLRT3, FMNL2, FOXA1, FOXP1, FRMD4A, FRYL, FSAF1, FSCB, FSHR, FST, FSTL5, FUT8, FZD5, GABRA2, GALNTL6, GASK1B, GC, GFPT1, GIN1, GLIS3, GNAI1, GOLM1, GPC5, GPC6, GPD2, GPR37, GPR39, GRAMD1B, GRID1, GRID2, GRIK2, GRM8, GSTK1, GULP1, GYPA, GYPC, HACE1, HCN1, HCRTR2, HGD, HGSNAT, HINT1, HMGCLL1, HNF1A, HNF4G, HS3ST2, HTR1B, ID4, IDH1, IL17RE, IL23R, IL36R, INHBA, INO80D, INPP4B, IPMK, IQGAP2, IRAK1BP1, IZUMO3, KANSL1L, KCNH8, KCNJ3, KCNMA1, KCNU1, KCNV1, KHDRBS2, KIAA1217, KLF5, KRABD3, LAMA1, LARGE1, LARS2, LCORL, LRFN5, LRRC19, LRRC7, LRRC8D, LRRIQ3, LRRTM3, LRRTM4, MAB21L1, MAD2L1, MAN1A2, MAP2, MAP3K9, MARS2, MB21D2, MBL2, MBNL1, MDGA2, MED18, MEF2A, MEI4, METTL15, METTL25, MFN1, MGAT4C, MGAT4D, MGP, MINAR1, MIPOL1, MLXIP, MROH2B, MSH5, MTCL1, MTHFD2L, MTNR1B, MUC15, MYLK3, MYO16, MYO9A, MZT1, NBAS, NCAM2, NDST4, NEUROD6, NFAT5, NKAIN3, NOVA1, NPFFR2, NR3C2, NR5A2, NRG1, NRP1, NSFL1C, NSMCE2, NTMT2, NXPE2, OGDHL, OLFM3, OPCML, OR10AD1, OR10J1, OR11H12, OR2A14, OR5AR1, OR5K4, OTOL1, PABPC4L, PAG1, PAK4, PARD3, PARP8, PAX4, PCBP3, PCDH10, PCDH15, PCDHB1, PCED1B, PCLO, PDE4D, PDZRN3, PGR, PKIA, PLA2G4A, PLCH1, PLCL1, PPM1B, PPP1R12A, PRAG1, PRDM9, PRKAA1, PRKAG2, PRKAR1A, PRR20E, PTEN, PTER, PTMA, PTP4A2, PTPN14, PTPN21, PTPN3, PTPRT, PTPRZ1, QTMAN, RAB21, RAD1, RALGAPA1, RALYL, RASAL2, RBFOX1, RBM47, RBPMS, RCAN2, RGMA, RGS18, RHOB, RIMS2, RIOK2, RNF144A, RNF19B, RNLS, RTTN, RUNX1, SAMSN1, SBF2, SCN1A, SCN2A, SEC61G, SEL1L, SHOC1, SLC19A3, SLC22A2, SLC26A7, SLC30A8, SLC3A1, SLC44A1, SLC4A4, SLC6A15, SLC8A1, SLITRK1, SLITRK6, SNRPG, SNTG1, SOAT1, SOX5, SPAG16, SPATA16, SPATS2L, SPG7, SPOCK3, ST3GAL1, STMN2, STPG2, SYCP1, SYNPO2, SYT14, SYT4, SYT9, TACC1, TAFA2, TAS2R39, TBC1D5, TDRD7, TECRL, TENM3, TENT5A, TEX47, TFPI2, TGFBR2, TIAM2, TIMMDC1, TLE4, TM4SF18, TMEM17, TMEM38B, TMPRSS11D, TNFSF18, TP63, TPBG, TPK1, TPM1, TREML4, TRIOBP, TRPA1, TRPS1, TTC29, TTC6, TTLL6, TXNL1, UBE2Q2, UBLCP1, UGDH, UGT2B15, USH1C, VMP1, VRK2, VSIG10, WDR17, WDR64, WIF1, XPR1, ZCCHC7, ZNF521, ZNF76, ZNF804A, ZNF804B, ZSWIM2

Column: 41467_2024_48647_MOESM5_ESM.xlsx-Islets-Unnamed_6
Genes (320): AAK1, ABCA5, ABCD3, ACSM3, ACTN1, ACVR2A, ALDH1A2, ALDH2, AMBP, ANKFN1, ANKRD22, ANKRD46, ANXA11, ANXA2, AP3S2, AP4S1, ARHGAP42, ARHGEF10L, ASB11, ATP1B1, AUH, BCAR1, BCL11A, BCL2L1, BRD1, C10orf90, C11orf96, C2CD4A, C6, CA12, CACNA1D, CALB1, CCDC198, CD2AP, CDC42EP1, CDC42SE2, CDH12, CDH8, CDK14, CDK5RAP2, CDKAL1, CHN2, CLU, COBLL1, COL14A1, COL21A1, COL22A1, COQ10B, CRB3, CREB5, CRYM, CSF1, CSMD1, CSNK1G1, CTBP2, CTDSPL, CTTNBP2, CXXC4, CYP1B1, DCTN6, DCUN1D3, DHX15, DLG2, DLGAP1, DNMBP, EDN1, EEF1A1, EEPD1, ELAPOR1, ELF1, ELF3, ENKUR, ENOX1, ENPP6, ENTPD4, EPCAM, ERLN, ERN1, ERP27, FAM107B, FAM169A, FAM171A1, FAM174B, FAM81A, FAT3, FCGBP, FFAR2, FREM2, FRK, FSAF1, FSCB, FZD5, FZD8, GAL3ST1, GAS2, GCNT3, GGA2, GIGYF2, GLB1, GNAI2, GNAQ, GOLT1A, GPR39, GPRC5C, GPX2, GRAMD2B, H1-2, HAVCR1, HCN1, HES1, HGD, HHLA2, HNMT, IFNAR2, IL17RE, IL18, IL1R2, IL36R, INAVA, INO80D, INPP4B, INSC, IPMK, IRF2BP1, ITPR2, JAML, KCNC2, KIAA0930, KIRREL1, KLHDC7A, KMO, KSR1, LAD1, LAMB1, LAMB3, LARS1, LBR, LGR4, LLGL2, LRRN2, LYPLAL1, MAP3K9, MAP4, MAPKAPK3, MAST3, MBP, MDGA1, MET, MMAA, MMP20, MOB3B, MOXD1, MRO, MTAP, MTMR12, MTR, MYLK, MYO5B, NAA60, NCOA7, NDRG1, NEDD9, NEURL3, NIBAN2, NOX3, NR5A2, NRARP, NRP1, NSFL1C, NSMCE2, OPN3, P2RX4, PAG1, PAK4, PAQR7, PARD6B, PAX4, PCED1B, PDE4D, PDGFA, PDZD8, PER2, PEX26, PGCKA1, PIGK, PIK3AP1, PIWIL4, PLBD1, PLCG2, PLCH1, PLEKHA7, PLEKHG7, PLPP5, PNN, PPFIBP2, PPP1R1C, PRDM16, PRKN, PRLR, PRPS2, PSMC3, PTP4A1, PTPN14, PTPN3, PTPRM, PTPRZ1, RAB11A, RAB38, RAB3IP, RAD51B, RAI14, RAPGEF4, RASSF10, RBCK1, RBM47, RC3H1, RD3, RDH12, RETREG1, RETSAT, RFWD3, RHOB, RHOBTB1, RNF103, RNF186, RNF19B, RNLS, RPEL1, RPS6KA2, RREB1, RTKN, RUNX1, RXRA, SAMD12, SCOC, SCTR, SEL1L, SEMA5A, SFT2D3, SGK2, SH3TC1, SHH, SIK3, SIM1, SIPA1L3, SLC1A7, SLC22A2, SLC25A51, SLC39A10, SLC3A1, SLC4A2, SLMAP, SMAD6, SMAD7, SMOC1, SMOX, SMPDL3A, SNX14, SOAT1, SORBS2, SPATA13, SPIDR, SPTBN1, SRI, SRP9, SS18L2, ST3GAL1, STAG1, STAG2, STK32B, STXBP6, SUSD1, SYNE1, SYT8, TACC1, TBC1D16, TBC1D31, TCF7L2, TCIM, TGFBR2, TKT, TLE4, TMED6, TMEM17, TMEM184C, TMEM62, TMEM72, TNFAIP8, TNFSF15, TNFSF18, TNPO1, TOM1L1, TRIM32, TRIM69, TRIOBP, TRNP1, TTLL11, UGDH, UGT2B15, UNC5CL, UPP1, USP12, USP3, UTRN, VEGFA, VMP1, VPS41, WDR91, XPR1, XTBD1, ZBTB20, ZC3H7A, ZFAND6, ZFHX3, ZFP36L1, ZFP36L2, ZNF329, ZNF367, ZNF577, ZPLD1

Column: 41467_2024_48647_MOESM8_ESM.xlsx-Data_S5-Data_S5_HNF4A-bound_gene_targets_identified_from_ChIP-Seq_in_hepatic_cells_D8_Hep_and_HepG2_cells
Genes (771): AADAT, ABAT, ABCA1, ABCA8, ABCA9, ABCB4, ABCC4, ABCD3, ABCG2, ACO1, ACOT12, ACTB, ACTN4, ACTR3, ACVR2A, ACY1, ADAP1, ADCY9, ADD3, ADRA2C, AFMID, AGMAT, AGPAT2, AGPS, AGT, AGXT, AHCY, AHDC1, AHNAK, AHSG, AIFM2, AKR1C3, AKR1D1, ALDH1A1, ALDH3A2, ALOX12B, AMDHD2, ANKRD26, ANPEP, ANXA9, AP1AR, AP3D1, APOA1, APOB, APOBEC3A, APOC3, AQP11, ARAP2, ARHGAP18, ARHGAP25, ARHGAP26, ARHGAP32, ARHGEF10L, ARHGEF16, ARHGEF17, ARID3A, ARID5A, ARSB, ASAP2, ASB7, ASGR1, ASPDH, ASPSCR1, ASS1, ATP1B1, ATP5F1D, ATP6V0A1, ATP7B, ATXN1, ATXN7, AXIN2, BAIAP2L2, BANF2, BANK1, BCAM, BCAR1, BCHE, BCKDHB, BCL11B, BCL2L11, BCL3, BCL7C, BIN1, BOK, BPHL, BRD2, BTBD16, C12orf43, C18orf21, C1QTNF8, C6orf132, C8orf58, CA13, CACNB4, CALCOCO2, CALD1, CALM3, CAMK2N1, CAMKV, CAMSAP3, CAPN12, CARD10, CARHSP1, CATSPER3, CBX4, CCDC68, CCDC85C, CCDC92, CCL16, CCL20, CCN2, CCNYL1, CDC14B, CDC42EP2, CDC42EP4, CDH11, CDH8, CDHR3, CDIP1, CDK10, CDK5RAP2, CDKAL1, CDKN2AIP, CDS2, CELSR1, CEP112, CERS4, CFAP74, CFB, CFL2, CHD1, CHD2, CHD6, CHD9, CHKA, CHN2, CHP1, CHRAC1, CIDEB, CKAP5, CLIC1, CLIP1, CMIP, CNEP1R1, CNNM2, CNNM3, CNTNAP4, COA4, COBL, COBLL1, COMT, COQ8B, CORO2A, COX19, CPNE7, CPPED1, CPT1A, CRACD, CRADD, CREB3L3, CRLS1, CRYBG2, CSF3R, CSRNP3, CTDSP1, CTIF, CXCL17, CXXC5, CYB5A, CYB5B, CYB5R3, CYP26B1, DAG1, DCAF11, DCLRE1C, DCTD, DCUN1D4, DDX18, DDX3X, DDX50, DEAF1, DENND2A, DHRS3, DHX34, DIS3L, DIXDC1, DLG5, DLGAP4, DNAH17, DNAJC22, DNASE1L3, DNMT3A, DOK4, DPP4, DPYSL5, DRC7, DRG2, DUSP14, DVL3, DYNLRB2, EAPP, ECH1, EEA1, EEF1A1, EEIG1, EFCAB8, EFNA1, EFNA2, EGLN3, EIF6, ELAPOR2, ELK3, ELP2, EMX1, ENC1, ENPP1, ENPP7, ENTPD2, ENTPD8, EPB41L2, EPC1, EPDR1, EPHA4, EPHX2, EPS8L2, EPS8L3, ERBB2, ERF, ERGIC1, ESPN, ETFA, ETV4, EVL, F10, FA2H, FAM50B, FANCL, FBXL12, FBXO31, FBXO33, FBXO6, FCHO2, FCHSD2, FEM1B, FERMT1, FERMT2, FGFR3, FGFR4, FKBP7, FNDC3A, FNIP1, FOXA1, FOXO1, FOXQ1, FRZB, FSCB, FSIP2, FTH1, FZD5, GAB1, GADD45G, GAK, GAL3ST2, GALNT2, GAMT, GATA6, GATM, GCHFR, GDI2, GET1, GIPC2, GIT1, GLI3, GLRX, GLYAT, GLYATL3, GNAT1, GNAZ, GNB5, GNG4, GNL1, GOLGA1, GOLGA4, GPER1, GPR157, GPR171, GPR88, GPRC5C, GPS1, GPT, GRAMD4, GRB2, GRTP1, GSE1, GTF2IRD1, GTF3C2, GULP1, HAAO, HEATR4, HEATR5A, HINT1, HIRA, HIVEP2, HMGXB3, HMOX1, HNF1A, HNMT, HNRNPA3, HNRNPF, HOXC9, HPCAL1, HSD17B11, IDO2, IER2, IFFO1, IFNGR1, IGF1R, IGF2BP2, IGF2BP3, IGLL1, IL17RE, IL7, INAVA, INF2, INO80D, INSM2, INSR, IPO5, IQANK1, IQCN, ISG15, ISG20, ISOC1, ITGB2, ITPKA, IWS1, JAML, JPH3, KANK1, KANK4, KANSL1L, KCNS1, KDM3A, KDM6B, KIAA2013, KIF21A, KIF3C, KIFC3, KLC4, KLF13, KLF6, KLHL14, KLHL29, KPNA7, KRT8, KYAT1, LACTBL1, LAMB1, LAMP2, LAP3, LAPTM4A, LAPTM5, LGSN, LHFPL2, LIME1, LPIN3, LPP, LRBA, LRFN5, LRIG1, LRP1, LRP5, LRRC40, LRRC8D, LTBP3, LTBP4, LTV1, LYAR, LZTS3, MAGI1, MALSU1, MAN1A1, MAOB, MAP2K3, MAP3K11, MAP4K4, MARK2, MAST3, MBD5, MED18, MGAT1, MGST2, MIDEAS, MIX23, MKNK2, MLXIPL, MMD, MMP15, MMP17, MOGAT3, MPST, MRPL48, MRTFB, MSR1, MSRB1, MTA3, MTHFS, MTMR14, MTUS1, MVP, MYLK, MYO1C, MYO5B, MYO7A, MYOF, NACC2, NBAS, NBR1, NCK2, NCKAP1, NCOR2, NCR3LG1, NDST1, NDST4, NEDD4, NEDD9, NEK6, NEU4, NEURL2, NFATC3, NFIA, NFIX, NFKBIA, NGDN, NHERF1, NHSL1, NHSL3, NIBAN2, NID1, NINL, NIPAL4, NIPSNAP1, NIPSNAP2, NMBR, NOL11, NOL4L, NOVA1, NPC1, NQO1, NQO2, NR1D1, NR1I3, NR5A2, NRIP1, NUBPL, NUCB1, NUDT2, NUMB, NUP210, ODAD4, OGFR, OPRM1, ORC2, OSBPL10, PAK4, PALM, PAOX, PARD6B, PCGF5, PCYT2, PDE7B, PDE9A, PDLIM2, PDSS1, PDXK, PEF1, PEPD, PER2, PEX26, PFDN4, PGK2, PGPEP1, PHF21A, PHF3, PHF7, PHF8, PHYHD1, PHYHIP, PIF1, PIM1, PIPOX, PKDCC, PKP4, PLCB1, PLEKHA7, PLEKHB2, PLEKHF2, PLEKHG6, PLEKHM3, PLXNB2, PLXNC1, PLXND1, POLR1D, POLR2A, POLR2H, POLR3H, POU2AF1, POU2F1, PPARA, PPIL2, PPP2CB, PPP4R1, PPTC7, PRELID2, PRG2, PRH1, PRMT2, PRUNE1, PSAT1, PSD3, PSMD1, PTBP2, PTGIS, PTK7, PTP4A1, PTPRF, PTPRK, PXN, QNG1, RAB17, RAB37, RABGAP1L, RAD50, RAI1, RALGAPA1, RAP1GAP, RARA, RASGRF1, RASSF6, RBKS, RBM20, REEP3, RGS3, RHBG, RHEX, RHOF, RIN3, RIPK4, RNF126, RNF19B, RNGTT, RPH3AL, RPP40, RPRD2, RREB1, RTKN, RXRA, SACK1D, SACK1G, SAFB2, SALL1, SAMD4A, SAP18, SBF2, SC5D, SCAF11, SCARB1, SCFD1, SCN3A, SCNN1D, SDC1, SEBOX, SEC13, SEC23A, SEC61A2, SECTM1, SEPHS2, SERPINA10, SERPINA3, SERPINB1, SERPINF1, SERTAD2, SFXN5, SGCE, SH3BGRL2, SH3BP2, SH3BP4, SH3D19, SH3GL1, SH3GLB1, SH3PXD2A, SHB, SIRPA, SKIL, SLC12A7, SLC13A3, SLC16A3, SLC19A1, SLC19A3, SLC1A7, SLC22A16, SLC22A23, SLC22A7, SLC23A2, SLC25A42, SLC27A5, SLC30A1, SLC31A1, SLC35D1, SLC35D2, SLC39A11, SLC5A6, SLC67A1, SLC8A1, SLCO2B1, SLCO4C1, SMAD3, SMAD7, SMARCB1, SMG5, SMIM1, SMIM14, SMLR1, SMOC1, SMOX, SMPDL3A, SMURF1, SMYD4, SNRPB, SNTB1, SNTG1, SNX5, SNX9, SOS1, SOX13, SPAG9, SPATS2L, SPHK1, SPINT4, SPPL2A, SPTSSA, SRCIN1, SRP54, SSPN, SSTR1, ST3GAL1, ST3GAL4, STAP2, STAT6, STAU1, STX1B, STXBP6, SUCLA2, SULT2B1, SYN3, SYNJ2, SYNPO, TAC4, TACC2, TACO1, TANGO6, TASP1, TATDN3, TBC1D16, TBC1D8, TBX15, TBX3, TCAF1, TCF19, TCF7, TCF7L1, TCIRG1, TEAD1, TEAD4, TEDC1, TEF, TEX2, TF, TFDP1, TFR2, THADA, THOC2, THRAP3, THSD7B, TIGD3, TLCD4-RWDD3, TMBIM1, TMEM106B, TMEM17, TMEM177, TMEM218, TMEM232, TMEM245, TNFRSF10A, TNFRSF10B, TNS1, TNS3, TNXB, TOM1, TPM1, TRAP1, TRAPPC10, TRIB1, TRIB3, TRIM2, TRIM36, TRIM47, TRIO, TTBK1, TTC38, TTC6, TTLL4, TTYH3, TUBB4B, TXN2, UBAP1, UBE2D2, UBE2G1, UBE2V2, UCHL5, UGGT1, UNC93A, UPK3A, UPP2, UQCC1, UQCRC2, UQCRHL, URGCP, USP10, USP18, USP25, USP31, USP7, UTRN, VAMP5, VASP, VAV2, VDAC1, VEGFA, VIL1, VMP1, VPS54, VRK2, WDR33, WDR70, WDR81, WNK2, WSCD1, XYLB, YJU2B, ZBTB48, ZBTB7A, ZC3H3, ZC3H4, ZCCHC2, ZFAND2B, ZFP36L2, ZNF184, ZNF219, ZNF277, ZNF600, ZNF704, ZNF710, ZNF787, ZNF821, ZNF827, ZNF83, ZNF839, ZNF92, ZSCAN21, ZZEF1

Column: 41467_2024_48647_MOESM8_ESM.xlsx-Data_S5-Unnamed_1
Genes (633): AADAT, ABAT, ABCA1, ABCA8, ABCA9, ABCC4, ABCD3, ABCG2, ACO1, ACOT12, ACTB, ACTN4, ACTR3, ACVR2A, ACY1, ADCY9, ADD3, AGPAT2, AGPS, AGT, AGXT, AHCY, AHDC1, AHNAK, AKR1C3, AKR1D1, ALDH1A1, ALOX12B, AMDHD2, ANKRD26, ANXA9, AP1AR, AP3D1, APOA1, APOB, APOC3, AQP11, ARAP2, ARHGAP18, ARHGAP26, ARHGAP32, ARHGEF10L, ARHGEF16, ARHGEF17, ARID3A, ARSB, ASAP2, ASB7, ASS1, ATP1B1, ATP6V0A1, ATP7B, ATXN1, ATXN7, AXIN2, BAIAP2L2, BANF2, BANK1, BCAM, BCHE, BCKDHB, BCL11B, BCL3, BCL7C, BIN1, BPHL, BTBD16, C12orf43, C18orf21, C1QTNF8, C6orf132, C8orf58, CA13, CALCOCO2, CALD1, CALM3, CAMK2N1, CAMKV, CAMSAP3, CARD10, CARHSP1, CATSPER3, CBX4, CCDC68, CCDC85C, CCDC92, CCL16, CCL20, CCN2, CCNYL1, CDC14B, CDC42EP2, CDC42EP4, CDH11, CDH8, CDHR3, CDIP1, CDK10, CDK5RAP2, CDKAL1, CDKN2AIP, CDS2, CEP112, CERS4, CFB, CFL2, CHD1, CHD2, CHD6, CHD9, CHKA, CHN2, CHP1, CHRAC1, CIDEB, CKAP5, CLIC1, CMIP, CNEP1R1, CNNM2, CNNM3, CNTNAP4, COA4, COBL, COQ8B, CORO2A, COX19, CPNE7, CPPED1, CRACD, CRADD, CREB3L3, CRLS1, CRYBG2, CSF3R, CSRNP3, CTDSP1, CTIF, CXCL17, CXXC5, CYB5A, CYB5B, CYB5R3, CYP26B1, DAG1, DCAF11, DCLRE1C, DCTD, DCUN1D4, DDX18, DDX3X, DDX50, DENND2A, DHRS3, DIS3L, DIXDC1, DLG5, DLGAP4, DNAH17, DNAJC22, DNASE1L3, DNMT3A, DOK4, DPP4, DPYSL5, DRG2, DUSP14, DVL3, DYNLRB2, ECH1, EEA1, EEF1A1, EEIG1, EFNA2, EGLN3, EIF6, ELAPOR2, ELK3, EMX1, ENC1, ENPP1, ENPP7, ENTPD8, EPB41L2, EPDR1, EPHA4, EPHX2, EPS8L2, EPS8L3, ERBB2, ERF, ERGIC1, ETFA, ETV4, EVL, F10, FAM50B, FANCL, FBXL12, FBXO33, FBXO6, FCHO2, FCHSD2, FEM1B, FERMT1, FERMT2, FGFR3, FGFR4, FNDC3A, FNIP1, FOXA1, FOXO1, FOXQ1, FRZB, FSCB, FSIP2, FTH1, FZD5, GAB1, GADD45G, GAL3ST2, GALNT2, GAMT, GATA6, GATM, GCHFR, GDI2, GIPC2, GIT1, GLI3, GLRX, GLYAT, GNAT1, GNB5, GNG4, GNL1, GOLGA4, GPR157, GPR171, GPR88, GPRC5C, GPT, GRAMD4, GRB2, GRTP1, GSE1, GTF2IRD1, GTF3C2, GULP1, HAAO, HEATR5A, HINT1, HIVEP2, HMOX1, HNF1A, HNMT, HNRNPA3, HNRNPF, HPCAL1, HSD17B11, IDO2, IER2, IFFO1, IFNGR1, IGF1R, IGF2BP3, IGLL1, IL17RE, INAVA, INF2, INO80D, INSR, IPO5, IQANK1, IQCN, ISG15, ISG20, ITGB2, ITPKA, IWS1, JAML, JPH3, KANK1, KANK4, KANSL1L, KDM6B, KIAA2013, KIF21A, KIF3C, KIFC3, KLC4, KLF13, KLF6, KLHL14, KLHL29, KPNA7, KRT8, KYAT1, LACTBL1, LAMB1, LAMP2, LAPTM4A, LAPTM5, LGSN, LHFPL2, LPIN3, LPP, LRBA, LRFN5, LRIG1, LRP1, LRP5, LRRC40, LRRC8D, LTBP3, LTBP4, LTV1, LYAR, LZTS3, MAGI1, MAN1A1, MAOB, MAP3K11, MAP4K4, MARK2, MAST3, MBD5, MED18, MGAT1, MGST2, MIDEAS, MIX23, MKNK2, MLXIPL, MMD, MMP15, MMP17, MOGAT3, MRPL48, MRTFB, MSR1, MTA3, MTHFS, MTMR14, MTUS1, MVP, MYLK, MYO5B, MYO7A, MYOF, NBAS, NBR1, NCK2, NCKAP1, NCOR2, NCR3LG1, NDST1, NDST4, NEDD4, NEDD9, NEK6, NEURL2, NFATC3, NFIA, NFIX, NFKBIA, NGDN, NHERF1, NHSL1, NHSL3, NID1, NIPAL4, NIPSNAP1, NMBR, NOL11, NOL4L, NOVA1, NPC1, NQO1, NQO2, NR1D1, NR5A2, NRIP1, NUMB, ODAD4, OGFR, OPRM1, ORC2, OSBPL10, PAK4, PALM, PAOX, PARD6B, PCYT2, PDE7B, PDE9A, PDLIM2, PDSS1, PDXK, PEPD, PER2, PFDN4, PGPEP1, PHF21A, PHF3, PHF7, PHF8, PHYHD1, PIM1, PIPOX, PKDCC, PKP4, PLCB1, PLEKHA7, PLEKHG6, PLEKHM3, PLXNB2, PLXNC1, PLXND1, POLR2A, POLR3H, POU2AF1, POU2F1, PPIL2, PPP2CB, PPTC7, PRELID2, PRH1, PSAT1, PSD3, PSMD1, PTBP2, PTGIS, PTP4A1, PTPRF, PTPRK, PXN, QNG1, RAB17, RAB37, RABGAP1L, RAD50, RAI1, RALGAPA1, RAP1GAP, RARA, RASGRF1, RASSF6, RBKS, RBM20, REEP3, RGS3, RHBG, RHEX, RHOF, RIN3, RIPK4, RNF126, RNF19B, RNGTT, RPP40, RPRD2, RREB1, RXRA, SACK1D, SACK1G, SAFB2, SALL1, SAMD4A, SC5D, SCAF11, SCARB1, SCFD1, SCN3A, SDC1, SEBOX, SEC13, SECTM1, SEPHS2, SERPINA3, SERPINB1, SERPINF1, SERTAD2, SFXN5, SH3BGRL2, SH3BP2, SH3BP4, SH3D19, SH3GL1, SH3GLB1, SH3PXD2A, SHB, SIRPA, SKIL, SLC12A7, SLC13A3, SLC16A3, SLC19A1, SLC1A7, SLC22A16, SLC22A23, SLC22A7, SLC25A42, SLC30A1, SLC31A1, SLC35D2, SLC39A11, SLC8A1, SLCO2B1, SLCO4C1, SMAD3, SMAD7, SMARCB1, SMG5, SMIM14, SMLR1, SMOC1, SMOX, SMPDL3A, SMURF1, SNTB1, SNTG1, SNX5, SNX9, SOS1, SOX13, SPAG9, SPATS2L, SPHK1, SPPL2A, SPTSSA, SRCIN1, SSPN, SSTR1, ST3GAL1, STAP2, STAT6, STXBP6, SUCLA2, SULT2B1, SYN3, SYNJ2, SYNPO, TAC4, TACC2, TANGO6, TASP1, TATDN3, TBC1D16, TBX15, TBX3, TCAF1, TCF7, TCF7L1, TEAD1, TEAD4, TEF, TEX2, TFDP1, THADA, THOC2, THRAP3, THSD7B, TIGD3, TLCD4-RWDD3, TMBIM1, TMEM106B, TMEM17, TMEM177, TMEM218, TMEM232, TMEM245, TNFRSF10A, TNFRSF10B, TNS1, TNS3, TOM1, TRAPPC10, TRIB1, TRIM2, TRIO, TTBK1, TTC38, TTC6, TTLL4, TTYH3, TUBB4B, UBAP1, UBE2D2, UBE2G1, UBE2V2, UCHL5, UNC93A, UPK3A, UPP2, UQCC1, UQCRHL, URGCP, USP10, USP18, USP25, USP31, USP7, UTRN, VAMP5, VAV2, VDAC1, VEGFA, VIL1, VMP1, VPS54, VRK2, WDR70, WDR81, WNK2, WSCD1, XYLB, YJU2B, ZBTB48, ZBTB7A, ZCCHC2, ZFAND2B, ZFP36L2, ZNF184, ZNF219, ZNF277, ZNF600, ZNF704, ZNF827, ZNF83, ZNF839, ZNF92, ZZEF1

Column: 41467_2024_48647_MOESM8_ESM.xlsx-Data_S5-Unnamed_2
Genes (354): ABAT, ABCA9, ABCD3, ACOT12, ACTB, ACTN4, ACY1, ADD3, AGPAT2, AGT, AGXT, AHCY, AHDC1, AKR1C3, ALOX12B, AMDHD2, ANKRD26, ANXA9, AP1AR, AP3D1, APOA1, APOB, APOC3, AQP11, ARHGEF10L, ARHGEF16, ASB7, ASS1, ATXN7, BAIAP2L2, BCAM, BCL3, BPHL, C12orf43, C18orf21, C1QTNF8, C8orf58, CA13, CALD1, CALM3, CAMK2N1, CAMKV, CAMSAP3, CARD10, CARHSP1, CATSPER3, CBX4, CCDC68, CCDC92, CCL16, CCL20, CCN2, CCNYL1, CDC14B, CDC42EP2, CDHR3, CDIP1, CDK10, CDKN2AIP, CERS4, CFB, CHD1, CHD2, CHD9, CHP1, CHRAC1, CIDEB, CKAP5, CLIC1, CNNM3, COA4, COBL, COQ8B, CORO2A, COX19, CPNE7, CPPED1, CRACD, CREB3L3, CRLS1, CRYBG2, CTDSP1, CXCL17, CYB5A, CYB5R3, DAG1, DCAF11, DCLRE1C, DCUN1D4, DHRS3, DIS3L, DIXDC1, DLGAP4, DNAJC22, DNMT3A, DOK4, DPP4, DRG2, DUSP14, DVL3, ECH1, EEIG1, EFNA2, EIF6, ENC1, ENPP7, ENTPD8, EPB41L2, EPHX2, EPS8L2, EPS8L3, ERBB2, ERF, ETFA, ETV4, EVL, F10, FANCL, FBXL12, FBXO33, FBXO6, FCHO2, FERMT2, FGFR3, FGFR4, FNIP1, GAB1, GAL3ST2, GAMT, GCHFR, GDI2, GIPC2, GIT1, GLRX, GNAT1, GNG4, GPR171, GPRC5C, GPT, GSE1, GTF3C2, HAAO, HIVEP2, HMOX1, HNF1A, HNRNPF, HSD17B11, IFFO1, IGF2BP3, IL17RE, INAVA, INF2, IQANK1, IQCN, ISG15, ITGB2, ITPKA, JAML, KDM6B, KIAA2013, KIF21A, KIFC3, KLC4, KPNA7, KRT8, KYAT1, LAMB1, LPIN3, LRP1, LRRC40, LRRC8D, LTBP3, LTBP4, LTV1, LYAR, LZTS3, MAGI1, MAN1A1, MAP3K11, MARK2, MAST3, MGAT1, MIDEAS, MIX23, MLXIPL, MMP15, MOGAT3, MRPL48, MRTFB, MTUS1, MVP, MYO5B, MYO7A, NBR1, NCR3LG1, NDST1, NEDD4, NEK6, NEURL2, NFATC3, NHERF1, NHSL1, NHSL3, NID1, NIPSNAP1, NOL4L, NPC1, NQO1, NQO2, NR1D1, NR5A2, NUMB, ODAD4, OGFR, ORC2, OSBPL10, PALM, PAOX, PCYT2, PDE9A, PDLIM2, PDSS1, PDXK, PEPD, PER2, PGPEP1, PHF7, PHF8, PHYHD1, PIPOX, PKDCC, PKP4, PLCB1, PLEKHA7, PLXNB2, POLR2A, POLR3H, POU2AF1, PPIL2, PPP2CB, PPTC7, PRH1, PSMD1, PTP4A1, PTPRF, PTPRK, PXN, QNG1, RAB17, RAB37, RAD50, RALGAPA1, RAP1GAP, RARA, RASGRF1, RBKS, RGS3, RHBG, RHEX, RHOF, RIN3, RIPK4, RNF126, RREB1, RXRA, SAFB2, SAMD4A, SCAF11, SCARB1, SEBOX, SEC13, SECTM1, SEPHS2, SERPINA3, SERPINB1, SERPINF1, SERTAD2, SFXN5, SH3BGRL2, SH3BP2, SH3GL1, SLC12A7, SLC13A3, SLC16A3, SLC19A1, SLC22A23, SLC25A42, SLC31A1, SLC35D2, SLCO2B1, SMAD3, SMAD7, SMARCB1, SMG5, SMOC1, SOS1, SOX13, SPAG9, SPHK1, SPPL2A, SRCIN1, SSPN, ST3GAL1, STAP2, STAT6, STXBP6, SUCLA2, SULT2B1, TACC2, TANGO6, TATDN3, TBC1D16, TCAF1, TCF7L1, TEAD4, TEX2, TFDP1, THADA, TIGD3, TLCD4-RWDD3, TMBIM1, TMEM177, TMEM218, TMEM245, TNFRSF10B, TNS1, TNS3, TOM1, TTC38, TTC6, TTLL4, TTYH3, TUBB4B, UBAP1, UPP2, UQCRHL, URGCP, USP10, USP18, VAMP5, VMP1, VPS54, WDR81, WNK2, WSCD1, XYLB, YJU2B, ZBTB48, ZFAND2B, ZNF184, ZNF219, ZNF600, ZNF827, ZNF839
